Paper: PMC5435966
Gene lists read by software from the paper's tables and supplementary files (Rummagene). Names were converted to human gene symbols, whatever the organism studied; row order is not kept.

Column: gkx010.nxml--Unnamed_7
Caption: two or more cancer samples but were not found in any normal sample (Table **5**)  Candidate translocations that occur in multiple samples but exclusively in the cancer populationMate BETFA, (TYRO3P)PDE11APSAT1ARHGAP15CASP8SLC31A1NOP14
Genes (8): ENOX1 MOSMO MIER1 NEGR1 COMMD10 AP2S1 MAGI3 DAB1

Column: gkx010.nxml--Unnamed_8
Genes (6): PDE11A PSAT1 SLC31A1 NOP14 CASP8 ARHGAP15
